Paper: PMC3915112
Gene lists read by software from the paper's tables and supplementary files (Rummagene). Names were converted to human gene symbols, whatever the organism studied; row order is not kept.

Column: bjc2013727a.pdf-0-Unnamed_0
Genes (11): DNMT1 MBD4 TET1 DNMT3A XRCC1 DNMT3L APOBEC1 TET2 APEX1 PARP1 DNMT3B
